Paper: PMC8013731
Gene lists read by software from the paper's tables and supplementary files (Rummagene). Names were converted to human gene symbols, whatever the organism studied; row order is not kept.

Column: fgene-12-648156.nxml--Unnamed_0; fgene-12-648156.nxml--S100_family_members
Caption: of HCC by using the Kaplan-Meier Plotter tools8. As shown in Figure 5 and **Table 2**  Prognosis roles of S100 family members (analyzed by Kaplan-Meier Plotter tools)S100A1S100A2S100A3S100A4S100A5S100A6S100A7S100A7AS100A8S100A9S100A10S100A11S100A12S100A13S100A14S100A16S100BS100GS100PS100Z
Genes (20): S100A7A, S100A5, S100A3, S100A7, S100P, S100A12, S100A14, S100G, S100A16, S100A6, S100A10, S100A1, S100A13, S100A4, S100A9, S100Z, S100A8, S100B, S100A2, S100A11

Column: Table_1.XLSX-Sheet1-Gene_marker
Caption: S100s and gene markers of different immune infiltrates were also investigated. As shown in **Supplementary Table 1**  Correlations between S100s genes and markers of immune cells in HCC  Click here for additional data file
Genes (30): ITGAM, PAX5, STAT5B, ITGAX, VSIG4, CCL2, CXCR4, CCR6, BCL6, CTLA4, NRP1, IL17A, CD163, CD4, TGFB1, CSF1R, LAT, IL10, FCGR2A, STAT4, CCR7, TBX21, FOXP3, RORC, GATA3, CD8A, CD59, CD1C, CD19, CCR4
